Source: Rummagene, which extracts columns of genes from supplementary tables. Genes are given as human symbols even where the study used another organism, and not in the table's order.

Genes (46): ADORA2A APAF1 APP BDNF CREB3 CTNNB1 DAG1 EOMES FKBP1B FMR1 GATA2 GLDN GPR37 HTR6 HTT IGF1 LMX1A LMX1B LPIN1 MAPT MECP2 MKNK1 MTOR MYCBP2 NFASC NR3C1 NRCAM PPARGC1A PSEN1 RICTOR RPS6KB1 RTN4 SLC6A2 SNCA SOD1 SSTR3 TCF7L2 TLX1 TLX3 TSC2 UBA6 ZFHX3 ZFP36L2 ZIC1 ZIC2 ZNF746
Column: elife-51607-supp6.xlsx-Supplementary_file_6-IPA_Upstream_Regulators
Caption: of the enriched pathways had opposite z-scores in the axons and cortex (Figure 4e, **Supplementary file 6**)  Results of IPA upstream regulator analysis of training effects in axons and cortex

Paper: PMC6924958
